Paper: PMC4011858
Source: Rummagene, which extracts columns of genes from supplementary tables. Genes are given as human symbols even where the study used another organism, and not in the table's order.

Column: pone.0096671.s002.xls-Total_proteins-node1
Caption: >10. A total of 592 high-abundance urinary proteins were obtained for further bioinformatics analysis (**File S2**)  Supplemental Data.(XLS)  Click here for additional data file
Genes (349): A1BG, A2M, ABL1, ACE, ACP2, ACP3, ACTR3, ACY1, ADAMTSL2, AGRN, AGT, AHNAK, AHNAK2, AHSG, AKR1B1, ALB, ALDH1L1, ALDOA, ALDOB, AMBP, ANPEP, ANXA1, ANXA2, ANXA5, APC, APOA1, APOA2, APOA4, APOB, APOD, APOE, APP, ASAH1, ATAD3A, ATM, ATP5F1A, AZGP1, B2M, BDP1, BHMT, BROX, BTD, C1RL, C2, C3, C4A, C5, C6, C7, C9, CA2, CADM1, CALM3, CASKIN1, CCN2, CD14, CD177, CD248, CD300A, CD44, CD55, CD59, CD7, CD84, CDH1, CDH11, CDH13, CDH2, CEL, CELSR2, CEP170, CFB, CFH, CFI, CHL1, CILP2, CLEC14A, CLEC3B, CLU, CNDP2, CNTN1, COL11A1, COL12A1, COL14A1, COL15A1, COL18A1, COL22A1, COL28A1, COL4A1, COL4A2, COL4A3, COL4A6, COL5A1, COL5A3, COL6A1, COL6A3, COL7A1, COLEC12, CP, CPE, CPM, CR2, CRB2, CSF1, CSF1R, CSPG4, CST3, CTNNA3, CTSA, CTSB, CTSD, CTTN, CUBN, DAG1, DDAH2, DDR1, DEFA3, DLK1, DNAH5, DNAH7, DNAH8, DNASE1, DPP4, DPP7, DPT, DSC2, DSP, DST, DYNC1H1, EFEMP1, EGF, EIF6, ENO1, EPHA7, EPHB2, EPHB6, EPHX2, ESAM, F2, FAT4, FBLN1, FBLN2, FBLN5, FBN1, FBP1, FCGR3A, FCN2, FGA, FGB, FGFR2, FLNA, FN1, FOLR1, FUCA1, GAA, GALNS, GAPDH, GAS6, GC, GDI2, GGH, GGT1, GGT6, GLA, GLB1, GLI3, GM2A, GNS, GOT1, GP6, GPC1, GPC3, GPC4, GPHN, GPX3, GSN, GSTP1, GUSB, HBA1, HBB, HEXA, HEXB, HP, HPX, HRG, HSPA1A, HSPA5, HSPG2, ICOSLG, IDH1, IFI30, IGF2, IGF2R, IGFBP1, IGFBP3, IGFBP4, IGFBP7, IGK, ISLR, ITIH1, ITIH2, ITIH4, KIAA1614, KIF18A, KIF20B, KIRREL1, KLK1, KLK3, KNG1, KRT1, KRT9, L1CAM, LAMP1, LCAT, LCN2, LCP1, LDHB, LEAP2, LPA, LRP2, LTBP1, LTF, LUM, LYZ, MACF1, MANBA, MASP2, MBP, MCAM, MDH1, MGAM, MIA3, MME, MMRN2, MPO, MUC1, MUC16, MUC5B, MUC6, MXRA8, NAGA, NCAM1, NEB, NECTIN1, NECTIN4, NFX1, NID1, NPC2, NRP1, OBSCN, OPCML, ORM1, OSCAR, OTOF, PAPPA2, PARP4, PBLD, PDCD6IP, PDGFRB, PEPD, PGA4, PGK1, PGLS, PI16, PIGR, PLAU, PLD3, PLG, PLXDC1, PNP, POMGNT1, PRCP, PRNP, PROM1, PROZ, PRRC2A, PRSS1, PRSS8, PSAP, PTGDS, PTPN13, PTPRC, PTPRJ, PVR, RAB11FIP1, RBM20, RBP4, REG3A, REV3L, RNASE1, RNASE2, ROBO4, RYR1, S100A8, S100A9, SAA2, SDC1, SDCBP, SELENBP1, SEMA3E, SERPINA1, SERPINA5, SERPINA7, SERPINC1, SERPINF2, SERPING1, SETD2, SHMT1, SIAE, SIRPA, SLURP1, SMC1A, SOD1, SOD3, SORBS1, SORL1, SPINK5, SPP1, SRRM2, TCF20, TF, TFF1, TFF2, THBD, THBS1, THY1, TNC, TNXB, TONSL, TOP2B, TOPBP1, TPI1, TPP1, TSG101, TTN, TXN, UBA52, UBR4, UMOD, UTRN, VCAM1, VIM, VSIG4, VTN, VWF, XPNPEP2, YIPF3, YWHAZ, ZNF469

Column: pone.0096671.s002.xls-Total_proteins-node2
Caption: >10. A total of 592 high-abundance urinary proteins were obtained for further bioinformatics analysis (**File S2**)  Supplemental Data.(XLS)  Click here for additional data file
Genes (334): A2M, ABL1, ACE, ACP2, ACP3, ACTN4, ACTR3, ACY1, ADGRF5, AGT, AHCY, AIFM1, AKR1B1, ALB, ALDH1A1, ALDOA, ALDOB, AMBP, ANPEP, ANXA1, ANXA2, ANXA5, APC, APC2, APLP2, APOA1, APOA2, APOA4, APOB, APOD, APOE, APOH, APP, ARSA, ASAH1, ATM, ATP5F1A, ATRN, AXL, B2M, BHMT, C1RL, C3, C4A, C5, C6, C9, CA2, CALB1, CALM3, CCN2, CCN5, CD14, CD27, CD33, CD44, CD55, CD7, CDH1, CDH11, CDH13, CDH2, CEACAM1, CELSR2, CFH, CFI, CHGA, CLEC3B, CLU, CNTN1, COL11A1, COL12A1, COL14A1, COL15A1, COL18A1, COL1A1, COL22A1, COL4A1, COL4A2, COL4A3, COL4A6, COL5A1, COL5A3, COL6A1, COL6A3, COL7A1, COMP, CP, CPAMD8, CPM, CRYM, CRYZ, CSF1, CSF1R, CSPG4, CST3, CTSA, CTSB, CTSC, CTSD, CTTN, DAG1, DCD, DLGAP3, DLK1, DNAH3, DNAH5, DNAH7, DNAH8, DNASE1, DPP4, DPT, DSC2, DSCAML1, DSG2, DYNC1H1, EFEMP1, EFNB1, EGF, ENO1, ENPEP, EPHA7, EPHB2, ESAM, ESPL1, F2, FAH, FBLN1, FBLN5, FBN1, FBP1, FCGR3A, FCN2, FGA, FGB, FLNA, FN1, GAA, GALNS, GAPDH, GAPDHS, GAS6, GC, GGH, GGT1, GGT6, GLA, GLB1, GM2A, GNS, GOT1, GP6, GPC1, GPC3, GPC4, GPX3, GRN, GSN, GUCA2A, GUSB, HBA1, HBB, HEXA, HEXB, HMCN1, HP, HPX, HRG, HSPA5, HSPG2, HYAL1, IDH1, IGF2, IGF2R, IGFBP1, IGFBP2, IGFBP3, IGFBP4, IGFBP7, IGK, IL18BP, ISLR, ITIH1, ITIH2, ITIH4, KAT6A, KIF18A, KIF20B, KLF15, KLK1, KLK3, KNG1, KRT1, KRT15, KRT9, L1CAM, LAMC1, LAMP1, LCAT, LCN2, LCP1, LDHB, LEAP2, LGALS3BP, LPA, LRG1, LRP2, LTBP1, LTF, LUM, LYVE1, LYZ, MADCAM1, MANBA, MBP, MCAM, MDH1, MELTF, MEP1A, MGA, MME, MPO, MUC1, MUC6, MXRA8, MYOF, NAGLU, NCAM1, NEB, NECTIN1, NECTIN2, NEFM, NEGR1, NEO1, NGFR, NID1, NPC2, NRP1, NUP155, NUTF2, OLFM4, OPCML, ORM1, OSCAR, OTOGL, PAPPA2, PCOLCE, PCSK1N, PDGFRB, PDZD2, PEBP1, PEPD, PGA4, PGK1, PGLS, PGLYRP1, PIGR, PIK3IP1, PLA2G15, PLAU, PLG, PNP, POLM, PRG2, PRG4, PROCR, PRSS1, PTGDS, PTPRC, QPCT, QSOX1, RAB11FIP1, RAPGEF6, RASGRF2, RBP4, REG1A, REG3A, REV3L, RNASE1, RNASE2, ROBO4, S100A8, SAA2, SALL1, SAMD9L, SDC1, SDCBP, SECTM1, SERPINA1, SERPINA3, SERPINA5, SERPINA7, SERPINB3, SERPINC1, SERPINF1, SERPINF2, SERPING1, SERPINI1, SHMT1, SLURP1, SMC1A, SOD1, SOD3, SORBS1, SORL1, SPARCL1, SPINK5, SPP1, SRRM2, SYT7, TF, TFF1, TFF2, TFF3, THBD, THBS1, THY1, TNC, TOPBP1, TPP1, TRHDE, TSG101, TTN, TXN, TYRO3, UMOD, VCAM1, VIM, VPS4B, VSIG4, VTN, VWF, YIPF3, YWHAZ

Column: pone.0096671.s002.xls-Total_extracellular_PPI_network-node1
Caption: >10. A total of 592 high-abundance urinary proteins were obtained for further bioinformatics analysis (**File S2**)  Supplemental Data.(XLS)  Click here for additional data file
Genes (245): A1BG, A2M, ACE, ACP3, ACTR3, ADAMTSL2, AGRN, AGT, AHSG, AKR1B1, ALB, ALDOA, ALDOB, AMBP, ANPEP, ANXA1, ANXA2, APC, APOA1, APOA2, APOA4, APOB, APOD, APOE, APP, ATP5F1A, AZGP1, B2M, C1RL, C2, C3, C4A, C5, C6, C7, C9, CA2, CADM1, CALM3, CCN2, CD14, CD177, CD248, CD300A, CD44, CD55, CD59, CD7, CD84, CDH1, CDH11, CDH13, CDH2, CEL, CELSR2, CFB, CFH, CFI, CHL1, CILP2, CLEC3B, CLU, CNTN1, COL11A1, COL12A1, COL14A1, COL15A1, COL18A1, COL28A1, COL4A1, COL4A2, COL4A3, COL4A6, COL5A1, COL5A3, COL6A1, COL6A3, COL7A1, CP, CPE, CPM, CR2, CSF1, CSF1R, CSPG4, CST3, CTNNA3, CTSB, CTSD, CUBN, DAG1, DDR1, DEFA3, DLK1, DNASE1, DPP4, DPP7, DPT, DSC2, DSP, DST, EFEMP1, EGF, ENO1, EPHA7, EPHB2, EPHB6, ESAM, F2, FAT4, FBLN1, FBLN2, FBLN5, FBN1, FCGR3A, FCN2, FGA, FGB, FGFR2, FLNA, FN1, FOLR1, GAS6, GC, GGH, GLA, GM2A, GP6, GPC1, GPC3, GPC4, GPHN, GPX3, GSN, HP, HPX, HRG, HSPG2, IFI30, IGF2, IGF2R, IGFBP1, IGFBP3, IGFBP4, IGFBP7, ISLR, ITIH1, ITIH2, ITIH4, KLK3, KNG1, L1CAM, LAMP1, LCAT, LCN2, LCP1, LEAP2, LPA, LRP2, LTBP1, LTF, LUM, LYZ, MASP2, MBP, MCAM, MGAM, MME, MMRN2, MPO, MUC1, MUC16, MUC5B, MUC6, NCAM1, NECTIN1, NECTIN4, NID1, NPC2, NRP1, OPCML, ORM1, OSCAR, OTOF, PAPPA2, PDGFRB, PGA4, PI16, PIGR, PLAU, PLG, PLXDC1, PNP, PRNP, PROM1, PROZ, PRSS1, PRSS8, PSAP, PTGDS, PTPN13, PTPRC, PTPRJ, PVR, RBP4, REG3A, RNASE1, RNASE2, RYR1, S100A8, S100A9, SAA2, SDC1, SDCBP, SEMA3E, SERPINA1, SERPINA5, SERPINA7, SERPINC1, SERPINF2, SERPING1, SIRPA, SLURP1, SOD1, SOD3, SORBS1, SORL1, SPINK5, SPP1, TF, TFF1, TFF2, THBD, THBS1, THY1, TNC, TNXB, TTN, TXN, UMOD, UTRN, VCAM1, VTN, VWF, XPNPEP2

Column: pone.0096671.s002.xls-Total_extracellular_PPI_network-node2
Caption: >10. A total of 592 high-abundance urinary proteins were obtained for further bioinformatics analysis (**File S2**)  Supplemental Data.(XLS)  Click here for additional data file
Genes (245): A2M, ACE, ACP3, ACTR3, ADGRF5, AGT, AKR1B1, ALB, ALDOA, AMBP, ANPEP, ANXA1, ANXA2, APC, APC2, APLP2, APOA1, APOA2, APOA4, APOB, APOD, APOE, APOH, APP, ARSA, ATP5F1A, ATRN, AXL, B2M, C1RL, C3, C4A, C5, C6, C9, CA2, CALM3, CCN2, CCN5, CD14, CD27, CD33, CD44, CD55, CD7, CDH1, CDH11, CDH13, CDH2, CEACAM1, CELSR2, CFH, CFI, CHGA, CLEC3B, CLU, CNTN1, COL11A1, COL12A1, COL14A1, COL15A1, COL18A1, COL1A1, COL4A1, COL4A2, COL4A3, COL4A6, COL5A1, COL5A3, COL6A1, COL6A3, COL7A1, COMP, CP, CPAMD8, CPM, CSF1, CSF1R, CSPG4, CST3, CTSB, CTSD, DAG1, DCD, DLK1, DNASE1, DPP4, DPT, DSC2, DSCAML1, DSG2, EFEMP1, EFNB1, EGF, ENO1, ENPEP, EPHB2, ESAM, F2, FBLN1, FBLN5, FBN1, FCGR3A, FCN2, FGA, FGB, FLNA, FN1, GAS6, GC, GGH, GLA, GM2A, GP6, GPC1, GPC3, GPC4, GRN, GSN, HMCN1, HP, HPX, HRG, HSPG2, HYAL1, IGF2, IGF2R, IGFBP1, IGFBP2, IGFBP3, IGFBP4, IGFBP7, IL18BP, ISLR, ITIH1, ITIH2, ITIH4, KIF18A, KLK3, KNG1, KRT1, L1CAM, LAMC1, LAMP1, LCAT, LCN2, LCP1, LEAP2, LGALS3BP, LPA, LRG1, LRP2, LTBP1, LTF, LUM, LYVE1, LYZ, MADCAM1, MBP, MCAM, MELTF, MEP1A, MGA, MME, MPO, MUC1, MUC6, NCAM1, NECTIN1, NECTIN2, NEGR1, NEO1, NGFR, NID1, NPC2, NRP1, OLFM4, OPCML, ORM1, OSCAR, PAPPA2, PCOLCE, PCSK1N, PDGFRB, PDZD2, PEBP1, PGA4, PGLYRP1, PIGR, PLA2G15, PLAU, PLG, PRG2, PRG4, PROCR, PRSS1, PTGDS, PTPRC, QSOX1, RAPGEF6, RASGRF2, RBP4, REG1A, REG3A, RNASE1, RNASE2, S100A8, SAA2, SDC1, SDCBP, SECTM1, SERPINA1, SERPINA3, SERPINA5, SERPINA7, SERPINC1, SERPINF1, SERPINF2, SERPING1, SERPINI1, SLURP1, SOD1, SOD3, SORL1, SPARCL1, SPINK5, SPP1, SYT7, TF, TFF1, TFF2, TFF3, THBD, THBS1, THY1, TNC, TRHDE, TSG101, TTN, TXN, TYRO3, VCAM1, VTN, VWF, YIPF3

Column: pone.0096671.pdf-1-node1
Genes (10): CDH1, COL4A1, COL4A2, COL4A3, COL4A6, CSF1R, EGF, FGFR2, FN1, KLK3

Column: pone.0096671.pdf-1-node2
Genes (12): APC, APC2, CDH1, COL4A1, COL4A2, COL4A6, EGF, FN1, KLK3, LAMC1, PDGFRB, THBS1
